Paper: PMC7873903
Source: Rummagene, which extracts columns of genes from supplementary tables. Genes are given as human symbols even where the study used another organism, and not in the table's order.

Column: fgene-11-581789.nxml--Gene_name
Caption: hub genes in significant modules are key candidates for FGR and are listed in **Table 3**  Eight specific DEGs identified as hub genes in the WGCNA or PPI analysis were determined to be key genes for the pathogenesis of FGRTIMP1MUC15THBS1CTGFGBP5LEPHLA-DQA1CXCL10
Genes (8): THBS1, MUC15, LEP, CXCL10, HLA-DQA1, GBP5, TIMP1, CCN2
